Paper: PMC11405036
Source: Rummagene, which extracts columns of genes from supplementary tables. Genes are given as human symbols even where the study used another organism, and not in the table's order.

Column: jci-134-169666-s209.pdf-2-qPCR_targetgenes
Genes (7): TFAP2A CRYAB CRYAA NANOG SIX1 PAX6 CRYBB2

Column: jci-134-169666-s209.pdf-3-Antibody
Genes (10): RNF114 CRYAA CRYAB MAPK1 TFAP2A MYC NANOG SIX1 CRYBB2 PAX6
